Paper: PMC5771394
Source: Rummagene, which extracts columns of genes from supplementary tables. Genes are given as human symbols even where the study used another organism, and not in the table's order.

Column: ACEL-17-na-s002.docx-0-gene
Caption: or smaller were considered statistically significant. For more details on methods, please see Appendix **S1**  Table S1 RT‐PCR primers. Appendix S1 Reverse transcription quantitative real‐time PCR of mRNA  Click here for additional data file
Genes (5): PNPLA2, GAPDH, FAS, LPL, SCD
